Paper: PMC12283915
Source: Rummagene, which extracts columns of genes from supplementary tables. Genes are given as human symbols even where the study used another organism, and not in the table's order.

Column: 41598_2025_Article_12423.nxml-Table_2-Unnamed_0; 41598_2025_12423_MOESM1_ESM.docx-0-gene
Genes (7): PER3, PER2, PER1, CRISPLD2, NR1D1, NR1D2, CRY1
